Gene lists read by software from the paper's tables and supplementary files (Rummagene). Names were converted to human gene symbols, whatever the organism studied; row order is not kept.

Genes (12): BBS9 C12orf57 C2 C3 C4A C5 C6 C7 C9 PLAC8 SUPT20H TBL1XR1
Column: CEA-50-1107-s003.docx-0-Patient
Caption: = 22; Table 1, (b) patients with IgE to CCDs (n = 22; Table **S1**)  TableS1  Click here for additional data file

Paper: PMC7540519
